Paper: PMC7103591
Gene lists read by software from the paper's tables and supplementary files (Rummagene). Names were converted to human gene symbols, whatever the organism studied; row order is not kept.

Column: bsr-40-bsr20200049.nxml--PcRNA
Caption: were used to study the relationship between biomarkers and metastasis in the ceRNA network. **Table 1**  Hypergeometric testing and correlation analysis results of ceRNAs interaction relationship with absolute value of correlation coefficient more than 0.50FSCN1ILF3SMAD2HDAC4CRKLPTPRF
Genes (6): CRKL FSCN1 HDAC4 ILF3 PTPRF SMAD2
